Paper: PMC5743405
Gene lists read by software from the paper's tables and supplementary files (Rummagene). Names were converted to human gene symbols, whatever the organism studied; row order is not kept.

Column: ijo-52-01-0139.nxml--GPCR_ID
Caption: agonist for orphan receptors (Table III) or agonist/antagonist for nuclear receptor in nhrMax panels (**Table IV**)  PRP-1 activity with nhrMAX panelARERalphaERRalphaFXRGRLXRalphaLXRbetaMRPPARalphaPPARdeltaPPARgammaPRalphaPRbetaRARalphaRARbetaRXRalphaRXRgammaTHRalphaTHRbeta
Genes (157): ACKR3, ADCYAP1R1, ADORA3, ADRA1B, ADRA2A, ADRA2B, ADRA2C, ADRB1, ADRB2, AGTR1, APLNR, AVPR1A, AVPR1B, AVPR2, BDKRB1, BDKRB2, BRS3, C3AR1, C5AR1, C5AR2, CALCR, CCKAR, CCKBR, CCR1, CCR10, CCR2, CCR3, CCR4, CCR5, CCR6, CCR7, CCR8, CCR9, CHRM1, CHRM2, CHRM3, CHRM4, CHRM5, CMKLR1, CMKLR2, CNR1, CNR2, CRHR1, CRHR2, CX3CR1, CXCR1, CXCR2, CXCR3, CXCR4, CXCR5, CXCR6, DRD1, DRD3, DRD4, DRD5, EDNRA, EDNRB, F2R, F2RL1, F2RL3, FFAR1, FFAR4, FPR1, FPR2, FSHR, GALR1, GALR2, GCGR, GHSR, GIPR, GLP1R, GLP2R, GPR119, GPR183, GPR35, GRPR, HCAR2, HCAR3, HCRTR1, HCRTR2, HRH1, HRH2, HRH3, HRH4, HTR1A, HTR1B, HTR1E, HTR1F, HTR2A, HTR2C, HTR5A, KISS1R, LHCGR, LPAR2, LPAR3, LPAR5, LTB4R, MC1R, MC3R, MC4R, MC5R, MCHR1, MCHR2, MLNR, MRGPRX1, MRGPRX2, MTNR1A, NMBR, NMUR1, NPBWR1, NPBWR2, NPFFR1, NPY1R, NPY2R, NTSR1, OPRD1, OPRK1, OPRL1, OPRM1, OXER1, OXTR, P2RY1, P2RY11, P2RY12, P2RY2, P2RY4, P2RY6, PRLHR, PROKR1, PROKR2, PTAFR, PTGDR2, PTGER2, PTGER3, PTGER4, PTGFR, PTGIR, PTH1R, PTH2R, QRFPR, RXFP3, S1PR2, S1PR3, S1PR4, SCTR, SSTR1, SSTR2, SSTR3, SSTR5, TACR1, TACR2, TACR3, TBXA2R, TRHR, UTS2R, VIPR1, VIPR2

Column: ijo-52-01-0139.nxml--Assay_target
Genes (12): AR, ESRRA, NR1H4, NR3C2, PPARA, PPARG, RARA, RARB, RXRA, RXRG, THRA, THRB
